Paper: PMC8202205 (part 4 of 10)
Gene lists read by software from the paper's tables and supplementary files (Rummagene). Names were converted to human gene symbols, whatever the organism studied; row order is not kept.

Column: NIHMS1706275-supplement-Table_S1.xlsx-Def_End_D4_-_Pre-hep_End_D6-SYMBOL
Caption: the differentiation process by an assay for transposase accessible chromatin with high-throughput sequencing (ATAC-seq) (**Table S1**)
Genes (1302): A4GNT, ABCA1, ABCA4, ABCA6, ABCA8, ABCC12, ABCC4, ABCD3, ABCD4, ABCG8, ABTB3, ACAA2, ACER3, ACOT13, ACSL3, ACTB, ACTBL2, ACTN2, ACVR2A, ADAM9, ADAMTS16, ADAMTS17, ADAMTS18, ADAMTS19, ADAMTS20, ADAMTS9, ADAMTSL3, ADCY2, ADCY8, ADGRB3, ADGRG6, ADGRL3, ADGRL4, ADGRV1, AFAP1L2, AFF1, AFG2A, AGA, AGBL4, AGO2, AGR3, AGTR1, AHCYL2, AHR, AIM2, AJAP1, AK3, AKAP12, AKAP13, AKR1D1, ALDH1A2, ALDH1L1, ALG10B, ALG6, ALOX15B, AMER3, AMMECR1L, AMPH, AMTN, ANG, ANKRD10, ANKRD30A, ANKRD31, ANKRD44, ANKRD55, ANKRD7, ANKS1B, ANXA1, ANXA13, ANXA4, APAF1, APBA2, APBB2, APCS, APOA4, APOO, ARAF, ARAP2, ARFGAP2, ARHGAP10, ARHGAP15, ARHGAP18, ARHGAP20, ARHGAP21, ARHGAP22, ARHGAP24, ARID1B, ARID3B, ARL15, ARL4C, ARMCX3, ARRDC3, ARX, ASAP2, ASCL1, ASXL3, ATF6, ATG9B, ATM, ATOH1, ATP10B, ATP11C, ATP2B1, ATP6V1H, ATP8B4, ATP9A, AUTS2, AXIN2, B3GALT1, B3GALT2, BABAM2, BAGE, BAGE3, BBOX1, BCAR3, BCAS4, BCAT1, BCHE, BCKDHB, BCOR, BFAR, BGN, BMP2, BMP2K, BMP4, BMPER, BNIP2, BNIP3, BPIFA2, BPNT2, BRINP2, BRINP3, BTBD7, BTG3, C11orf87, C12orf75, C16orf82, C1orf87, C20orf203, C3orf80, C4orf33, C6, C6orf118, C7orf25, C8B, C8orf76, C9orf57, CA1, CA10, CACNA1D, CACNA2D1, CAMK2A, CAMK2N1, CAMTA1, CASD1, CASP12, CASP7, CBLB, CBLN1, CBY2, CCDC117, CCDC178, CCDC179, CCDC25, CCDC3, CCDC34, CCDC68, CCDC81, CCER1, CCK, CCNG2, CCT6B, CD109, CD28, CD2AP, CD5, CDC42EP4, CDCA2, CDCA7L, CDH10, CDH11, CDH13, CDH18, CDH2, CDH6, CDH8, CDH9, CDK14, CDK2AP1, CDK5RAP2, CDK8, CDKAL1, CDKN3, CDYL, CELF2, CEMIP2, CENPC, CENPO, CEP128, CEP44, CERKL, CFAP20DC, CFTR, CGGBP1, CH25H, CHEK2, CHL1, CHRNA6, CHST9, CKS2, CLASP1, CLDN18, CLEC14A, CLIC5, CLSTN2, CLU, CLVS2, CLXN, CMA1, CMC1, CNBD1, CNGA3, CNN2, CNOT6L, CNTN1, CNTN3, CNTN6, CNTNAP2, CNTNAP5, COBL, COBLL1, COL11A1, COL21A1, COL24A1, COL25A1, COL26A1, COL4A2, COL8A1, COLEC10, COLEC11, COLEC12, COMMD10, COP1, CPEB4, CPNE8, CPXCR1, CRADD, CREB1, CRYBA4, CRYM, CRYZ, CSMD3, CSNK1G1, CSRP3, CSTF2T, CTDSP2, CTDSPL, CTNNA2, CTSK, CTTNBP2, CWC22, CWC27, CWH43, CXCL12, CXCL13, CYFIP2, CYRIA, CYSLTR2, CYYR1, DAAM1, DAB1, DAB2, DAB2IP, DACT1, DAOA, DAPL1, DCAF4L2, DCAF8L1, DCBLD2, DCLK2, DCP1A, DDHD1, DDIT4, DDX10, DDX18, DEFB112, DEFB136, DENND2B, DENND5A, DENND6B, DES, DGKB, DGKK, DHFR, DHFR2, DIAPH3, DIO2, DIP2C, DIXDC1, DKK2, DLG2, DLGAP1, DMRT2, DMRTA1, DMRTB1, DNAH14, DNAI1, DNAJB4, DNAJB9, DNAJC1, DNAJC10, DNAJC12, DNAJC15, DOCK11, DOCK3, DOCK9, DOK5, DORIP1, DPP10, DRAM1, DSCAML1, DTHD1, DTNA, DTNBP1, DUSP1, DUSP10, DUSP26, DYNC2LI1, DYNLRB2, DYNLT3, DYRK2, EBF2, EBF3, EDEM3, EDIL3, EDNRB, EEA1, EEF1A1, EFNA5, EFR3A, EGFLAM, EGFR, EHBP1, EIF2AK4, EIF2S2, EIF4E, ELAPOR1, ELAVL2, ELFN2, ELL2, ELMO1, ELOVL6, EML1, EML6, ENGASE, ENO1, EPAS1, EPCAM, EPGN, EPHA3, EPS8L3, ERC2, ERCC4, ERP44, ESM1, ESRRG, ETS1, ETV1, ETV4, ETV6, EVA1A, EXO1, EXOC6, EXT1, EYA2, EYS, F13A1, F5, F8, FABP12, FAF1, FAM107B, FAM124B, FAM135B, FAM13C, FAM178B, FAM180A, FAM184A, FAM20A, FAM241A, FAM3C, FAM76B, FAM78B, FAM9A, FAR2, FBN1, FBN2, FBXL2, FBXL7, FBXO33, FGF1, FGF10, FGF14, FGF17, FGFR2, FGGY, FHIT, FIGN, FLG2, FLRT2, FMN2, FMNL2, FMO2, FMOD, FNDC3A, FNDC3B, FOLH1, FOXA1, FOXB1, FOXB2, FOXE1, FOXI2, FOXN3, FOXO1, FOXP1, FOXP4, FREM1, FREM2, FRG1, FRZB, FSCB, FSHR, FSTL5, FUT9, FYB2, FZD5, GABRB3, GABRD, GABRG1, GABRG2, GABRG3, GADL1, GALK2, GALNT12, GALNT2, GALNT7, GALNTL6, GALR1, GAP43, GAREM1, GAREM2, GARIN6, GASK1B, GATA3, GBA3, GBE1, GBP2, GCFC2, GCNT1, GDPD4, GFRA2, GFRA3, GFUS, GIGYF2, GIMAP6, GJB5, GLRB, GLS, GLT1D1, GLUD2, GLYCTK, GMDS, GNAL, GNAQ, GNE, GNGT1, GNS, GOLGA4, GOLIM4, GOT2, GP2, GPAM, GPAT3, GPC5, GPC6, GPM6A, GPR141, GPR149, GPR158, GPR26, GPR37, GPRC5C, GRAMD2B, GRAMD4, GREB1L, GRIA1, GRIK2, GRIP1, GRIP2, GRK4, GRM3, GRM6, GRM7, GRM8, GSC, GSK3B, GSTA4, GUCA1C, GULP1, GYPA, GYPC, GZMB, H2AP, HACE1, HAPSTR1, HAUS1, HCN1, HDAC2, HDAC9, HDX, HECW2, HELZ, HES1, HEXB, HGF, HHIPL2, HIBADH, HIPK2, HJURP, HK2, HLCS, HMCN1, HMGB4, HMGCS2, HNF1A, HNF1B, HNF4G, HNMT, HS3ST1, HS3ST4, HS3ST5, HS6ST1, HSBP1L1, HSD17B7, HSP90AA1, HSPA13, HSPA1L, HSPA8, HSPH1, HTR1B, HTR2A, HTR2B, HTR7, HTRA3, HYCC1, IAPP, IBTK, ICA1L, IFIT1, IFT43, IGF2BP2, IGFBP3, IGSF21, IHH, IL16, IL20RA, IL37, IL6, IL7, ILDR1, IMPG1, INTU, IPMK, IQCJ, IRAK1BP1, IRX2, IRX3, ISL1, ISM1, ITGA1, ITGA2, ITGB5, ITGB8, ITPRID1, IZUMO3, JADE1, JAML, JARID2, KALRN, KARS1, KBTBD8, KCNA5, KCNB2, KCNC2, KCND2, KCNH2, KCNIP4, KCNJ12, KCNJ16, KCNJ3, KCNJ6, KCNK1, KCNK12, KCNN1, KCNQ3, KCNS2, KCNT2, KCNU1, KCTD1, KCTD19, KCTD3, KCTD8, KHDRBS3, KIAA1217, KIAA1671, KIAA2012, KIF16B, KIF2B, KIF4B, KIF5C, KIT, KLF4, KLF5, KLF6, KLF8, KLHL1, KLHL14, KLHL4, KLHL41, KLHL6, KRTAP19-8, KYNU, L3MBTL2, LAMA4, LAMP3, LAMP5, LARGE1, LCA5, LCORL, LEFTY1, LGI2, LGSN, LIG4, LIMCH1, LIMS2, LMNTD1, LOX, LRATD2, LRFN2, LRFN5, LRIG3, LRIT3, LRRC3, LRRC3B, LRRC4C, LRRC8B, LRRIQ3, LRRN3, LRRTM1, LRRTM3, LRRTM4, LSM3, LTBP1, LUZP2, LYPD6B, LYVE1, MACROD2, MADCAM1, MAF, MAGI1, MALT1, MAN1A1, MAP2, MAP3K1, MAP3K7, MAP4K3, MAP9, MAPK10, MAPKAPK2, MARCKS, MARF1, MAST2, MAST4, MAT2B, MBL2, MBNL1, MBNL2, MBP, MBTPS1, MCHR2, MCTS2, MCUR1, MDFIC, ME1, ME3, MED17, MEF2C, MEMO1, METTL15, MFHAS1, MFSD6, MGAT5, MGME1, MICAL1, MICAL2, MIDEAS, MIER3, MIIP, MIXL1, MKI67, MLLT10, MMEL1, MOGAT1, MRPL32, MRPL46, MRPS30, MS4A2, MSMO1, MSX1, MTAP, MTDH, MTHFD2L, MTHFS, MTNR1B, MYF6, MYH11, MYLIP, MYO10, MYO1D, MYO3B, MYO5B, MYOF, MYOM2, MYSM1, MYT1L, NALF1, NAP1L3, NAV3, NBAS, NCK1, NEB, NECTIN1, NEGR1, NEK10, NEK3, NELL1, NETO1, NEURL1, NFASC, NFIB, NHERF1, NHSL3, NID1, NIPA2, NKAIN3, NKX2-6, NLN, NMBR, NMRK1, NMUR2, NOCT, NOG, NOS1, NOS2, NOVA1, NOX3, NOX4, NPM2, NPSR1, NPY, NR1I2, NR3C1, NREP, NRG1, NRG3, NRIP1, NRN1, NRXN1, NSMCE2, NSUN7, NT5C1B-RDH14, NTM, NTNG1, NUDT12, NUDT16, NUF2, NUFIP1, NUS1, NUTM2A, NXPE1, OLFM3, OLIG3, OPRM1, OR10P1, OR1M1, OR2K2, OR2Y1, OR5AN1, OR5D14, OR5K4, OR6B3, OSBPL6, OSR1, OSTF1, OTOP1, OTOR, OTUD4, OTUD7A, OXGR1, OXR1, PABPC4L, PAGE2, PALLD, PALM2AKAP2, PALMD, PALS1, PAM, PAPSS2, PATE4, PAX2, PAXBP1, PBDC1, PBX1, PCDH10, PCDH15, PCDH17, PCDH18, PCDH7, PCDH8, PCDH9, PCED1B, PCLO, PCTP, PDE11A, PDE1A, PDE3A, PDE3B, PDE4B, PDE4D, PDE7B, PDGFC, PDGFD, PDHA2, PDXDC1, PDYN, PDZD2, PDZK1, PEF1, PEX5L, PEX7, PFKM, PFKP, PGBD5, PGK1, PGRMC2, PHACTR3, PHF3, PHLDB2, PICALM, PIK3C3, PIK3R1, PIKFYVE, PKHD1, PKIB, PKM, PLA2G4A, PLCL1, PLCZ1, PLD5, PLGRKT, PLK2, PLPPR1, PLS3, PLSCR5, PLXNA2, PLXNA4, PLXNC1, PMAIP1, PNLIP, PNMA1, POFUT3, POGK, POM121L12, POMP, PON2, POT1, POTED, POU1F1, POU4F1, PPARGC1B, PPFIA2, PPP1R3A, PPP2CA, PPP2R2B, PPP3CA, PPP4R3B, PRDM1, PRDM14, PRDM2, PRDM5, PRDM9, PREP, PRICKLE1, PRICKLE2, PRIMA1, PRKAR2B, PRKD1, PRKG1, PRKN, PRMT6, PROCA1, PRPF18, PRRT1, PRSS12, PRSS37, PSD3, PSMD1, PSMD7, PSME3IP1, PTCD1, PTF1A, PTGER4, PTH2R, PTK2, PTK2B, PTPN22, PTPRD, PTPRK, PTPRO, PXDNL, QDPR, QPCT, QTRT2, R3HDM2, RAB33B, RAB3GAP1, RAD54L, RAD54L2, RAG2, RALGAPA1, RALYL, RAP1A, RAP1GDS1, RAPGEF2, RAPGEF5, RARB, RASEF, RASGEF1B, RASSF8, RBFOX1, RBM19, RBM46, RBMS3, RBPJ, RBPMS, RCAN2, RCN1, REDIC1, REG3G, REL, RELL1, REPS2, REST, RETNLB, RETREG1, RFC3, RFLNA, RFPL4B, RFX3, RFX6, RGL1, RGS17, RGS18, RGS7BP, RHBDL3, RHOU, RHPN2, RIC8B, RIOK2, RIPK2, RIPPLY1, RIPPLY2, RIT2, RNF145, RNF146, RNF180, RNF216, ROBO1, ROBO2, RORB, RPP30, RPTOR, RREB1, RSPH3, RTN4IP1, RUBCNL, RUNX1, SALL1, SAMD9, SASH1, SATB1, SATB2, SAXO6, SCARB1, SCGN, SCN2A, SCN7A, SDK1, SDR16C5, SEC61B, SEC61G, SEL1L, SEL1L3, SEMA3C, SEMA3E, SEMA3G, SEMA5A, SEMA6A, SEMA6D, SERAC1, SERBP1, SERPINA1, SESN1, SEZ6L, SGCD, SGCZ, SGIP1, SGMS2, SGPL1, SH2D4B, SH3BGRL, SH3BP4, SH3GLB1, SH3KBP1, SH3RF1, SH3YL1, SHCBP1L, SHISA6, SIK1, SIK3, SIM1, SINHCAF, SIX3, SKAP2, SKIC3, SLA2, SLC14A2, SLC16A12, SLC16A7, SLC17A5, SLC1A7, SLC25A13, SLC25A36, SLC28A3, SLC30A5, SLC38A11, SLC38A9, SLC39A2, SLC44A1, SLC44A5, SLC45A3, SLC45A4, SLC46A1, SLC46A3, SLC4A10, SLC60A1, SLC6A5, SLC6A6, SLC7A11, SLC8A1, SLC8A3, SLC9B1, SLCO6A1, SLITRK1, SLITRK3, SLITRK5, SLITRK6, SLX4IP, SMARCA2, SMARCD3, SMC2, SMIM21, SMIM8, SMLR1, SMYD3, SNAP29, SNRPG, SNTG1, SNX25, SNX31, SNX5, SOCS6, SORBS1, SORCS1, SORCS3, SOX9, SP3, SPACDR, SPAG16, SPAG17, SPARC, SPATA31C2, SPATA31H1, SPATS2L, SPC25, SPEF2, SPIN4, SPMIP3, SPOCK1, SPOPL, SPRED1, SPRY1, SPRY2, SPRY4, SPTB, SREK1, SRPK2, ST3GAL1, ST6GAL2, ST6GALNAC3, ST7, ST8SIA2, ST8SIA3, ST8SIA4, STAG2, STAM2, STEAP4, STK24, STK39, SUCLG2, SUCO, SUGCT, SULF2, SV2B, SYBU, SYNPO, SYS1, SYT1, SYTL5, TAAR2, TAAR8, TAF9B, TAFA1, TAFA2, TAFA5, TANC1, TAS2R16, TAS2R41, TASOR, TASP1, TBL1XR1, TBL1Y, TBX18, TCF4, TCF7L2, TECRL, TEKT5, TENM2, TENT5A, TESPA1, TFAM, TFAP2C, TFB1M, TGFBR1, TGFBR2, TGM3, TGOLN2, THADA, THAP1, THAP12, THBS4, THSD4, TINAG, TLE1, TLE3, TLE4, TLL1, TLR3, TM4SF18, TM4SF4, TMCC1, TMED9, TMEFF2, TMEM127, TMEM131L, TMEM132D, TMEM185A, TMEM185B, TMEM229A, TMEM232, TMEM233, TMEM254, TMEM60, TMEM63C, TMEM65, TMEM98, TMPRSS15, TMSB4Y, TMTC1, TMTC2, TNFAIP8, TNFSF13B, TNFSF18, TNIK, TNP1, TNR, TNRC6A, TNS3, TOX2, TPBG, TPH2, TPO, TRAF3IP2, TRAM1L1, TRIB1, TRIM24, TRIM33, TRIM42, TRIM64C, TRPC7, TRPS1, TRPV4, TSC22D2, TSHZ3, TSN, TSPAN6, TSPYL6, TTC39B, TTC8, TTLL6, TUNAR, TUT7, TWIST2, TXNDC2, TXNRD1, TYRP1, TYW5, UBASH3B, UBE2E2, UBE2U, UBE2V2, UBLCP1, UGT2B11, UGT2B28, UNC13A, UNC13C, UPF2, URI1, USP12, USP15, USP24, USP3, USP45, USP54, VAV2, VCAN, VIPR2, VPS13D, VPS35L, VSTM1, VSTM2L, VWC2L, WDR72, WRN, WSB1, WWOX, XIAP, XKR4, XPNPEP1, XPO4, XXYLT1, YPEL5, YTHDF3, YWHAZ, ZBTB10, ZBTB2, ZBTB20, ZBTB25, ZBTB40, ZC3H15, ZDBF2, ZDHHC7, ZFAND5, ZFAT, ZFP36L1, ZFPM2, ZFX, ZIC3, ZMYM1, ZNF365, ZNF385B, ZNF385D, ZNF516, ZNF521, ZNF532, ZNF608, ZNF648, ZNF800, ZNF804A, ZNRF2, ZP3, ZPLD1

Column: NIHMS1706275-supplement-Table_S1.xlsx-Pre-hep_End_D6_-_Hep_End_D8-ENSEMBL
Caption: the differentiation process by an assay for transposase accessible chromatin with high-throughput sequencing (ATAC-seq) (**Table S1**)
Genes (893): A4GNT, ABCC4, ABI3BP, ABLIM3, ACBD6, ACKR3, ACSS1, ACSS3, ACVR1, ADAM22, ADAMTS18, ADAMTS3, ADAMTS9, ADAMTSL1, ADCK1, ADCY1, ADCY9, ADGRA3, ADGRL1, ADGRL2, ADGRL3, ADGRL4, ADO, AFF1, AFF3, AIG1, AK3, AK4, AKR1C3, AKTIP, ALDOB, ALG10B, AMMECR1, ANGPT2, ANK2, ANKRD50, ANKRD55, ANKRD6, ANKS1B, ANO3, AP4E1, APC, APCDD1, APOC3, APOLD1, APTX, ARAP2, ARB2A, ARG1, ARHGAP10, ARHGAP18, ARHGAP24, ARHGAP25, ARHGAP28, ARHGAP5, ARID3B, ARV1, ASAP1, ATOH7, ATP12A, ATP8A2, ATXN1, AUTS2, B3GALT2, B3GNT6, BAHD1, BANK1, BASP1, BAZ2B, BBOX1, BCAS3, BCAT1, BCL2L11, BCL6, BDKRB1, BFSP2, BIN1, BMP2, BRD4, BRINP3, BTBD3, C10orf120, C10orf71, C11orf87, C1QL1, C1orf21, C1orf74, C4BPB, C4orf33, C6, CA1, CA4, CA8, CACNA1D, CACNA1E, CACNG3, CADPS2, CALN1, CAMK2A, CAMTA1, CAPZA3, CARD10, CARD18, CASK, CAV1, CAVIN4, CBFA2T2, CBLL1, CBLN2, CBS, CCDC124, CCDC141, CCDC175, CCDC196, CCDC85A, CCL17, CCN2, CCNG1, CCNH, CCPG1, CCSER2, CD109, CD2AP, CD9, CDAN1, CDCA7L, CDH11, CDH18, CDH2, CDH4, CDH6, CDH7, CDH8, CDH9, CDHR1, CDK17, CDK6, CELF2, CELF4, CEP128, CERKL, CERS6, CFAP20DC, CFAP69, CHEK2, CHGA, CHRNB4, CHST10, CHST9, CHSY3, CKS2, CLCN4, CLDN18, CLRN3, CLTC, CLXN, CMTM8, CNGA3, CNIH3, CNOT1, CNR1, CNTN4, CNTN5, CNTNAP5, COL11A1, COL12A1, COL24A1, COL3A1, COL4A2, COL8A1, COL9A1, COMMD5, COMMD8, COX7B2, CPEB1, CPNE4, CPNE8, CPQ, CRYZ, CSMD1, CSTF2T, CTDP1, CTIF, CTNNA2, CWC27, CXCL12, CXXC4, CYFIP2, CYRIA, CYTH4, DAAM1, DAP, DAW1, DCAF4L2, DCBLD2, DCC, DCT, DDX1, DDX18, DDX53, DDX60, DENND2B, DGKG, DGKK, DIP2C, DIPK1A, DIPK2A, DISP3, DLG2, DMD, DNAH8, DNAJC13, DNER, DNM1L, DOK4, DOK6, DPP10, DPYS, DPYSL3, DRC8, DRC9, DRG1, DUSP10, E2F7, EBF1, EBF2, EDDM3A, EDN3, EEF2KMT, EFNA5, EGFR, EGLN3, EIF4A2, EIF5B, ELAVL2, ELF1, ELOVL6, ENTREP2, EPAS1, EPB41, EPB41L3, EPGN, EPHA6, EPHA7, EPHB1, EPHX2, EQTN, ERC2, ERRFI1, ESR1, ETS1, ETV3, EVA1A, EXT1, EYA1, EYS, F13B, F3, FAHD2A, FAM110B, FAM135B, FAM13C, FAM180A, FAM181B, FAM81B, FAM9B, FANCM, FAR1, FARS2, FBN1, FBXO15, FBXO6, FEM1C, FER1L6, FGD4, FGF12, FGF14, FGFR2, FGGY, FHIP1B, FHIT, FIBIN, FILIP1L, FLNB, FMNL3, FMR1NB, FNDC3B, FOXA1, FOXG1, FOXO1, FOXP2, FRAS1, FREM1, FRG1, FRMD3, FSBP, FSCB, FTCDNL1, FTMT, FUT8, FUT9, FXYD4, FZD8, GABRG1, GABRR2, GALNT10, GALNT14, GALNT2, GAP43, GARIN6, GAS1, GATA3, GATA6, GBA3, GBE1, GCA, GCFC2, GCNT2, GDF10, GDF15, GFPT2, GGH, GHR, GLI3, GLIPR2, GLP1R, GNAL, GNAQ, GNAT1, GNPNAT1, GORAB, GPAM, GPAT2, GPAT3, GPATCH2L, GPC6, GPM6A, GPR12, GPR149, GPR151, GPR155, GPR63, GPT2, GRB14, GREB1L, GRIA4, GRID1, GRIK2, GRIN2A, GRIN2B, GRIP1, GRM7, GRXCR1, GSC, GSTA2, GTF2IRD2, GUCA1C, GUCY1A2, GULP1, GYPC, HACE1, HAO1, HAS2, HAUS1, HDGFL1, HERC1, HES1, HHEX, HIKESHI, HIVEP3, HLX, HMBOX1, HMCN1, HMGA2, HMGCS1, HMX3, HS1BP3, HS3ST5, HS6ST1, HSP90AA1, HSPA1L, HTR2A, HTRA3, HUNK, ICE1, ICOSLG, ID2, IDO2, IFT80, IGF1, IGF2BP2, IGFBP3, IGSF11, IL1A, IL36R, INO80D, INPP4B, INPP5B, INSYN2A, INTU, IPMK, IPO8, IQGAP3, IRX3, ISOC1, ISX, ITGA1, ITIH1, ITPRID2, IZUMO3, JARID2, JMJD1C, KANK1, KAT8, KBTBD8, KCNA5, KCNC2, KCND2, KCNH1, KCNH8, KCNJ3, KCNK2, KCNMA1, KCNMB2, KCNV1, KCTD12, KCTD17, KCTD3, KCTD8, KDM4C, KHDRBS3, KIAA0040, KIRREL3, KIT, KLHL4, KRAS, KSR1, LAMP5, LARP1, LCORL, LDLRAD4, LGR5, LINGO2, LMBRD1, LMCD1, LMNTD1, LMX1A, LPP, LRATD1, LRFN2, LRP1B, LRRC30, LRRC4C, LRRTM1, LRRTM3, LUZP2, LYPD1, LYSMD4, MAB21L2, MACF1, MACROD2, MAGEA10, MANEA, MAOA, MAPRE2, MARCHF1, MAS1, MAT2B, MB21D2, MBL2, MBOAT1, ME3, MEIS1, MEPE, METTL4, MGAT4C, MIER3, MITF, MKI67, MLLT10, MMD, MME, MMP10, MMP2, MMP26, MOBP, MOCS2, MOXD1, MPP7, MRO, MSX1, MSX2, MTERF1, MUC4, MYL1, MYO10, MYO3B, MYOM2, MYT1L, NAALADL2, NALF1, NAT1, NAV2, NAV3, NBEA, NCALD, NCKAP5, NDRG1, NDST4, NDUFAF4, NDUFAF6, NDUFB4, NEBL, NEGR1, NEIL3, NELL1, NELL2, NETO1, NEUROD1, NEXN, NFIB, NISCH, NKX2-2, NKX2-3, NOD2, NOL10, NOS1, NOX3, NPAS3, NPVF, NPY2R, NR3C2, NR4A3, NRG1, NRP2, NRROS, NRXN1, NRXN3, NSD2, NT5E, NTNG1, NTRK3, NUFIP1, NUP35, NXPE1, NXPH1, OLFM3, OPCML, OPRM1, OR10K2, OR10P1, OR10W1, OR5F1, OTOP1, OXTR, P2RY6, PABPC4L, PACSIN1, PAH, PALD1, PANK3, PARD3, PARD3B, PARVB, PAX6, PAX9, PCDH10, PCDH15, PCDH18, PCDH20, PCDH7, PCP4L1, PDCD10, PDGFC, PDGFRA, PDZD2, PDZRN3, PECAM1, PEPD, PEX5L, PFKM, PFKP, PGM3, PHACTR3, PHF3, PIEZO2, PIK3C2A, PIK3R1, PITPNB, PITX1, PKHD1, PKP4, PLA2G4A, PLBD1, PLCL1, PLCXD3, PLD5, PLEKHA5, PLEKHA6, PLET1, PLPP3, PLPPR4, PLXDC2, PMP2, PNPLA1, PNRC1, POFUT3, POM121L12, POT1, PPARGC1A, PPARGC1B, PPFIA2, PPP2R3A, PRELID2, PREP, PRIM2, PRKG1, PRR5L, PRXL2A, PSD3, PTER, PTGER4, PTGIS, PTPN12, PTPN22, PTPN3, PTPRD, PXDNL, PYDC2, RAB28, RAB3B, RABGAP1L, RAI14, RALGAPA2, RALYL, RANBP3L, RAPGEF5, RARB, RASAL2, RASGEF1C, RASL10B, RASSF3, RBKS, RBM46, RBM47, REPS2, REV1, RFC3, RGL1, RGMA, RGS13, RGS2, RGS21, RHEX, RIPOR2, RIT2, RMDN2, RMI1, RND3, RNF103, ROBO1, ROBO2, RORB, RPA4, RPE, RPH3A, RPL5, RPS4Y1, RPTOR, RSPO3, RTN4RL2, S100A2, SALL1, SALL4, SAMD11, SAMD13, SATB1, SATB2, SC5D, SCARB1, SCD5, SCEL, SCN5A, SDC2, SEC16B, SEMA3C, SEMA3E, SEMA6A, SEMA6D, SERPINB8, SERTM1, SFI1, SFMBT1, SGCD, SGCZ, SGMS1, SGMS2, SGPP2, SHISA2, SHISA4, SHLD1, SHROOM3, SHROOM4, SIGLEC15, SIX2, SIX3, SKOR2, SLC14A2, SLC16A10, SLC16A9, SLC19A3, SLC24A2, SLC28A3, SLC35B4, SLC35E4, SLC37A2, SLC38A2, SLC38A9, SLC39A12, SLC4A10, SLC6A5, SLC8A1, SLC9A9, SLCO1B3, SLCO2B1, SLIT3, SLITRK1, SMAD1, SMARCAD1, SMC2, SMIM13, SMIM20, SMIM21, SMIM31, SMNDC1, SMPD4, SMYD3, SNAI2, SNTB1, SNTG2, SNX16, SNX19, SOCS6, SORBS1, SORCS3, SOX11, SOX13, SOX5, SP3, SPAG9, SPART, SPC25, SPINK2, SPMIP3, SPMIP7, SPOCK2, SPOCK3, SPON1, SPRED2, SPTSSA, SREBF1, SRPX2, SRSF4, SSTR1, ST3GAL4, ST8SIA2, STAG1, STARD7, STAU2, STEAP2, STEAP4, STK39, STMN2, STXBP6, SULF1, SUPT3H, SYNDIG1, SYNE1, SYT10, TAF3, TAFA2, TAFA4, TAS2R9, TBC1D1, TBC1D22A, TBC1D5, TBCK, TBX15, TBX3, TBXAS1, TCAIM, TCEA2, TCF4, TCF7L2, TEAD1, TECRL, TENM2, TENM3, TENM4, TENT5A, TFAP2A, TFAP2B, TFAP2C, TG, TGM3, THBS2, THSD4, TIAM1, TIAM2, TINAG, TLE4, TLL1, TM4SF1, TMC1, TMEM127, TMEM135, TMEM140, TMEM141, TMEM200A, TMEM209, TMEM212, TMEM248, TMEM33, TMEM72, TMEM98, TMPRSS11D, TMPRSS5, TMX4, TNFRSF11B, TNFSF10, TNIK, TNIP3, TNP1, TOE1, TOM1L1, TPCN1, TPM3, TPO, TRAM1L1, TRAPPC13, TRIB1, TRIB2, TRIML1, TRIML2, TRPM1, TRPM3, TRPS1, TSC22D2, TSN, TSPAN13, TSPAN14, TSPAN18, TYW5, UFL1, UGT1A1, UGT1A10, UHMK1, UNC5D, UQCC1, UQCRFS1, USH2A, USP2, USP25, USP46, USP6NL, UTRN, VAV3, VCAM1, VEGFC, VRK2, VWA2, WDR72, WSB1, WSB2, WSCD2, WWOX, XTBD1, YES1, YPEL2, YPEL5, YTHDC2, ZC4H2, ZEB2, ZFAND3, ZFPM2, ZIC3, ZIC4, ZNF385D, ZNF596, ZNF608, ZP4, ZPLD1, ZWINT

Column: NIHMS1706275-supplement-Table_S1.xlsx-Pre-hep_End_D6_-_Hep_End_D8-SYMBOL
Caption: the differentiation process by an assay for transposase accessible chromatin with high-throughput sequencing (ATAC-seq) (**Table S1**)
Genes (900): A4GNT, ABCC4, ABI3BP, ABLIM3, ACKR3, ACSS1, ACSS3, ACVR1, ADAM22, ADAMTS18, ADAMTS3, ADAMTS9, ADAMTSL1, ADCK1, ADCY1, ADCY9, ADGRA3, ADGRL1, ADGRL2, ADGRL3, ADGRL4, ADO, AFF1, AFF3, AIG1, AK3, AK4, AKR1C3, AKTIP, ALDOB, ALG10B, AMMECR1, ANGPT2, ANK2, ANKRD50, ANKRD55, ANKRD6, ANKS1B, ANO3, AP4E1, APC, APCDD1, APOC3, APOLD1, APTX, ARAP2, ARB2A, ARG1, ARHGAP10, ARHGAP18, ARHGAP24, ARHGAP25, ARHGAP28, ARHGAP5, ARID3B, ARV1, ASAP1, ASB3, ATOH7, ATP12A, ATP8A2, ATXN1, AUTS2, B3GALT2, B3GNT6, BAHD1, BANK1, BASP1, BAZ2B, BBOX1, BCAS3, BCAT1, BCL2L11, BCL6, BDKRB1, BFSP2, BIN1, BMP2, BRD4, BRINP3, BTBD3, C10orf120, C10orf71, C11orf87, C1QL1, C1orf21, C1orf74, C4BPB, C4orf33, C6, CA1, CA4, CA8, CACNA1D, CACNA1E, CACNG3, CADPS2, CALN1, CAMK2A, CAMTA1, CAPZA3, CARD10, CARD18, CASK, CAV1, CAVIN4, CBFA2T2, CBLL1, CBLN2, CBS, CCDC124, CCDC141, CCDC175, CCDC196, CCDC39, CCDC7, CCDC85A, CCL17, CCN2, CCNG1, CCNH, CCPG1, CCSER2, CD109, CD2AP, CD9, CDAN1, CDCA7L, CDH11, CDH18, CDH2, CDH4, CDH6, CDH7, CDH8, CDH9, CDHR1, CDK17, CDK6, CELF2, CELF4, CEP128, CERKL, CERS6, CFAP20DC, CFAP69, CHEK2, CHGA, CHRNB4, CHST10, CHST9, CHSY3, CKS2, CLCN4, CLDN18, CLRN3, CLTC, CLXN, CMTM8, CNGA3, CNIH3, CNOT1, CNR1, CNTN4, CNTN5, CNTNAP5, COL11A1, COL12A1, COL24A1, COL3A1, COL4A2, COL8A1, COL9A1, COMMD5, COMMD8, COX7B2, CPEB1, CPNE4, CPNE8, CPQ, CRYZ, CSMD1, CSTF2T, CTDP1, CTIF, CTNNA2, CWC27, CXCL12, CXXC4, CYFIP2, CYRIA, CYTH4, DAAM1, DAP, DAW1, DCAF4L2, DCBLD2, DCC, DCT, DDX1, DDX18, DDX53, DDX60, DENND2B, DGKG, DGKK, DIP2C, DIPK1A, DIPK2A, DISP3, DLG2, DMD, DNAH8, DNAJC13, DNER, DNM1L, DOK4, DOK6, DPP10, DPYS, DPYSL3, DRC8, DRC9, DRG1, DUSP10, E2F7, EBF1, EBF2, EDDM3A, EDN3, EEF2KMT, EFNA5, EGFR, EGLN3, EIF4A2, EIF5B, ELAVL2, ELF1, ELOVL6, ENTREP2, EPAS1, EPB41, EPB41L3, EPGN, EPHA6, EPHA7, EPHB1, EPHX2, EQTN, ERC2, ERRFI1, ESR1, ETS1, ETV3, EVA1A, EXT1, EYA1, EYS, F13B, F3, FAHD2A, FAM110B, FAM135B, FAM13C, FAM180A, FAM181B, FAM81B, FAM9B, FANCM, FAR1, FARS2, FBN1, FBXO15, FBXO6, FEM1C, FER1L6, FGD4, FGF12, FGF14, FGFR2, FGGY, FHIP1B, FHIT, FIBIN, FILIP1L, FLNB, FMNL3, FMR1NB, FNDC3B, FOXA1, FOXG1, FOXO1, FOXP2, FRAS1, FREM1, FRG1, FRMD3, FSBP, FSCB, FTCDNL1, FTMT, FUT8, FUT9, FXYD4, FZD8, GABRG1, GABRR2, GALNT10, GALNT14, GALNT2, GAP43, GARIN6, GAS1, GATA3, GATA6, GBA3, GBE1, GCA, GCFC2, GCNT2, GDF10, GDF15, GFPT2, GGH, GHR, GLI3, GLIPR2, GLP1R, GNAL, GNAQ, GNAT1, GNPNAT1, GORAB, GPAM, GPAT2, GPAT3, GPATCH2L, GPC6, GPM6A, GPR12, GPR149, GPR151, GPR155, GPR63, GPT2, GRB14, GREB1L, GRIA4, GRID1, GRIK2, GRIN2A, GRIN2B, GRIP1, GRM7, GRXCR1, GSC, GSTA2, GTF2IRD2, GUCA1C, GUCY1A2, GULP1, GYPC, HACE1, HAO1, HAS2, HAUS1, HDGFL1, HERC1, HES1, HHEX, HIKESHI, HIVEP3, HLX, HMBOX1, HMCN1, HMGA2, HMGCS1, HMX3, HS1BP3, HS3ST5, HS6ST1, HSP90AA1, HSPA1L, HTR2A, HTRA3, HUNK, ICE1, ICOSLG, ID2, IDO2, IFT80, IGF1, IGF2BP2, IGFBP3, IGSF11, IL1A, IL36R, INO80D, INPP4B, INPP5B, INSYN2A, INTU, IPMK, IPO8, IQGAP3, IRX3, ISOC1, ISX, ITGA1, ITIH1, ITPRID2, IZUMO3, JARID2, JMJD1C, KANK1, KAT8, KBTBD8, KCNA5, KCNC2, KCND2, KCNH1, KCNH8, KCNJ3, KCNK2, KCNMA1, KCNMB2, KCNV1, KCTD12, KCTD17, KCTD3, KCTD8, KDM4C, KHDRBS3, KIAA0040, KIRREL3, KIT, KLHL4, KRAS, KSR1, LAMP5, LARP1, LCORL, LDLRAD4, LGR5, LINGO2, LMBRD1, LMCD1, LMNTD1, LMX1A, LOC100533997, LPP, LRATD1, LRFN2, LRP1B, LRRC30, LRRC4C, LRRTM1, LRRTM3, LUZP2, LYPD1, LYSMD4, MAB21L2, MACF1, MACROD2, MAGEA10, MANEA, MAOA, MAPRE2, MAS1, MAT2B, MB21D2, MBL2, MBOAT1, ME3, MEIS1, MEPE, METTL4, MGAT4C, MIER3, MITF, MKI67, MLLT10, MMD, MME, MMP10, MMP2, MMP26, MOBP, MOCS2, MOXD1, MPP7, MRO, MSX1, MSX2, MTERF1, MUC4, MYL1, MYO10, MYO3B, MYOM2, MYT1L, NAALADL2, NALF1, NAT1, NAV2, NAV3, NBDY, NBEA, NCALD, NCKAP5, NDRG1, NDST4, NDUFAF4, NDUFAF6, NDUFB4, NEBL, NEGR1, NEIL3, NELL1, NELL2, NETO1, NEUROD1, NEXN, NFIB, NISCH, NKAIN3, NKX2-2, NKX2-3, NOD2, NOL10, NOS1, NOX3, NPAS3, NPVF, NPY2R, NR3C2, NR4A3, NRG1, NRP2, NRROS, NRXN1, NRXN3, NSD2, NT5E, NTNG1, NTRK3, NUFIP1, NUP35, NXPE1, NXPH1, OLFM3, OPCML, OPRM1, OR10K2, OR10P1, OR10W1, OR5F1, OTOP1, OXTR, P2RY6, PABPC4L, PACSIN1, PAH, PALD1, PALM2AKAP2, PANK3, PARD3, PARD3B, PARVB, PAX6, PAX9, PCDH10, PCDH15, PCDH18, PCDH20, PCDH7, PCP4L1, PDCD10, PDGFC, PDGFRA, PDZD2, PDZRN3, PECAM1, PEPD, PEX5L, PFKM, PFKP, PGM3, PHACTR3, PHF3, PIEZO2, PIK3C2A, PIK3R1, PITPNB, PITX1, PKHD1, PKP4, PLA2G4A, PLBD1, PLCL1, PLCXD3, PLD5, PLEKHA5, PLEKHA6, PLET1, PLPP3, PLPPR4, PLXDC2, PMP2, PNPLA1, PNRC1, POFUT3, POM121L12, POT1, PPARGC1A, PPARGC1B, PPFIA2, PPP1R2B, PPP2R3A, PRELID2, PREP, PRIM2, PRKG1, PRR5L, PRXL2A, PSD3, PTER, PTGER4, PTGIS, PTPN12, PTPN22, PTPN3, PTPRD, PXDNL, PYDC2, RAB28, RAB3B, RABGAP1L, RAI14, RALGAPA2, RALYL, RANBP3L, RAPGEF5, RARB, RASAL2, RASGEF1C, RASL10B, RASSF3, RBKS, RBM46, RBM47, REPS2, REV1, RFC3, RFLNA, RGL1, RGMA, RGS13, RGS2, RGS21, RHEX, RIPOR2, RIT2, RMDN2, RMI1, RND3, RNF103, ROBO1, ROBO2, RORB, RPA4, RPE, RPH3A, RPL5, RPS4Y1, RPTOR, RSPO3, RTN4RL2, S100A2, SALL1, SALL4, SAMD11, SAMD13, SATB1, SATB2, SC5D, SCARB1, SCD5, SCEL, SCN5A, SDC2, SEC16B, SEMA3C, SEMA3E, SEMA6A, SEMA6D, SERPINB8, SERTM1, SFI1, SFMBT1, SGCD, SGCZ, SGMS1, SGMS2, SGPP2, SHISA2, SHISA4, SHLD1, SHROOM3, SHROOM4, SIGLEC15, SIX2, SIX3, SKOR2, SLC14A2, SLC16A10, SLC16A9, SLC19A3, SLC24A2, SLC28A3, SLC35B4, SLC35E4, SLC37A2, SLC38A2, SLC38A9, SLC39A12, SLC4A10, SLC6A5, SLC8A1, SLC9A9, SLCO1B3, SLCO2B1, SLIT3, SLITRK1, SMAD1, SMARCAD1, SMC2, SMIM13, SMIM20, SMIM21, SMIM31, SMNDC1, SMPD4, SMYD3, SNAI2, SNTB1, SNTG2, SNX16, SNX19, SOCS6, SORBS1, SORCS3, SOX11, SOX13, SOX5, SP3, SPAG9, SPART, SPC25, SPINK2, SPMIP3, SPMIP7, SPOCK2, SPOCK3, SPON1, SPRED2, SPTSSA, SREBF1, SRPX2, SRSF4, SSTR1, ST3GAL4, ST8SIA2, STAG1, STARD7, STAU2, STEAP2, STEAP4, STK39, STMN2, STXBP6, SULF1, SUPT3H, SYNDIG1, SYNE1, SYT10, TAF3, TAFA2, TAFA4, TAS2R9, TBC1D1, TBC1D22A, TBC1D5, TBCK, TBX15, TBX3, TBXAS1, TCAIM, TCEA2, TCF4, TCF7L2, TEAD1, TECRL, TENM2, TENM3, TENM4, TENT5A, TFAP2A, TFAP2B, TFAP2C, TG, TGM3, THBS2, THSD4, TIAM1, TIAM2, TINAG, TLE4, TLL1, TM4SF1, TMC1, TMEM127, TMEM135, TMEM140, TMEM141, TMEM200A, TMEM209, TMEM212, TMEM248, TMEM33, TMEM72, TMEM98, TMPRSS11D, TMPRSS5, TMX4, TNFRSF11B, TNFSF10, TNIK, TNIP3, TNP1, TOE1, TOM1L1, TPCN1, TPM3, TPO, TRAM1L1, TRAPPC13, TRIB1, TRIB2, TRIML1, TRIML2, TRPM1, TRPM3, TRPS1, TSC22D2, TSN, TSPAN13, TSPAN14, TSPAN18, TYW5, UFL1, UGT1A1, UGT1A10, UHMK1, UNC5D, UQCC1, UQCRFS1, USH2A, USP2, USP25, USP46, USP6NL, UTRN, VAV3, VCAM1, VEGFC, VRK2, VWA2, WDR72, WSB1, WSB2, WSCD2, WWOX, XTBD1, YES1, YPEL2, YPEL5, YTHDC2, ZC4H2, ZEB2, ZFAND3, ZFPM2, ZIC3, ZIC4, ZNF385D, ZNF596, ZNF608, ZP4, ZPLD1, ZWINT
